Paper: PMC4819696
Gene lists read by software from the paper's tables and supplementary files (Rummagene). Names were converted to human gene symbols, whatever the organism studied; row order is not kept.

Column: FEB2-590-3.nxml--Gene
Caption: Syntenin PDZ**1**  The top 5% of peptides identified as syntenin ligands through ProP‐PD. Motifs were assigned based on the canonical classes 1, 2 and 3, and the general class 4. Peptides assigned to have cryptic internal binding motifs are indicated by ‘cryptic’. Putative cyptic motifs are underlined when applicableKCNV1PVRL1PPP6R2PVRL3GAL3ST1OTUB2HDAC7AFF4ABCB6TBC1D3HIFNL3SMARCA2SP8EGLN1BRINP2
Genes (15): AFF4 GAL3ST1 BRINP2 NECTIN3 ABCB6 NECTIN1 SMARCA2 TBC1D3H PPP6R2 IFNL3 EGLN1 SP8 HDAC7 KCNV1 OTUB2

Column: FEB2-590-3-s001.xlsx-Sheet1-Unnamed_7
Caption: Table S1. Summary of syntenin ligands identified through ProP‐PD  Click here for additional data file
Genes (285): CDC42BPB NDUFA1 LYPD3 PRSS2 OGFOD3 PTPRU LIMS2 NKX2-8 ITM2B DEFA1 CDYL2 CAPN8 POMC RHOG SULT1B1 SPATC1L COX6B2 TMEM200C EMD CTDP1 GJD4 N4BP2L2 OTOP3 UQCC3 HMGCL C3orf80 NME3 VCP CSN2 ZNF662 SRPX2 MMP17 PRTN3 TPBG C3AR1 ATP6V0C PNMA2 NAPSA MOBP ZNF43 RNF112 ATP5PB FNDC8 SAG NRXN3 CSMD3 SAXO1 TCL1A TIRAP PPP3CC TUBB3 ZNF71 ACE2 NECTIN1 DBNDD1 OBP2A OR51G2 NUP98 PIANP ADARB2 APOM SEC23IP PPP1R3G FAM133A GNB1L ABCB6 L1CAM GDF15 ZBTB11 ST18 NUP107 EGLN1 BKGD TMEM74 FAM216A MBL2 GPX3 NECTIN3 SP8 LEPROT KRTAP19-8 TOR1AIP2 PC PHF20L1 GUCA2A SMARCA2 COX14 DHRS2 EIF4E ADAM18 HPCAL4 C10orf90 BSPH1 OXTR TMEM147 YIF1B TIGD3 FRMD4B AHSA1 AKIRIN1 NUP93 ZP3 TTC6 SLC11A2 IGLL5 TSPAN5 SH2D4A C1QTNF8 IL5RA COCH NKG7 SPTA1 NEO1 CCDC88C MAML1 PSMG3 TUBGCP2 TECPR2 TMEM81 TSNARE1 NUP205 FMR1NB KCNC3 HNRNPCL1 RNF130 TTYH2 CDS1 KRTAP6-2 IRF8 NACA2 ADIPOR1 ASTE1 INO80E PBRM1 MYLIP ADGRF1 KRTAP5-9 CNMD GP2 SPATA31E1 SLC35E4 ZNF680 VMAC OR5D14 OR2T1 PPP1R13L SKIC2 GOLPH3 AREL1 PEG10 ADORA1 XRCC3 GPX2 CST11 WASL ADCYAP1 EPG5 MAP7D1 ELMOD2 TUBA3C MTG1 BRINP2 ANO7 PON2 MC3R CLRN1 NAT2 TSPAN16 PNLIP CSE1L EFNA1 ADAMTSL1 SPMIP2 HNRNPK DCHS2 KRT40 TRIM44 CHST6 CDIN1 AADACL4 HJV PDGFD GRIA4 SLC29A3 GAL3ST1 STOML1 PDE6D TRAF2 HCRTR1 FXN AMOTL1 CA5B AFF4 PAPPA2 GSTM4 LZTR1 SHISAL2B AK3 CLDND2 PHKB CIMAP1D ARHGAP21 RPP25 NMRK2 TACC1 LRRTM4 ASIC2 TUFM CES3 RAB7A B9D2 PDE4A RBM46 IFNL3 ZNF483 HMG20A RGS7BP COA4 AZIN2 TBPL1 ZNF395 FPR1 DNAJA4 LAMB1 RANGAP1 NAGA COL27A1 CD5L PLAA BTBD16 NRN1L GLO1 ZNF783 OR2I1 PKNOX2 HDAC7 KATNBL1 PEX7 GOT1L1 MARCHF4 SPTAN1 GPR146 LRP12 CASR SPTLC1 NEB SERPINB9 SIAH2 PTGDR2 RAB33B CFAP77 NAT9 SLX1A PCLO PPP6R2 YIPF3 CLCF1 ZAN TOP1MT NID1 CERS1 SLC44A3 KCNV1 TTLL12 ADGRG3 GPR63 GALK1 CNNM4 PLAUR SMIM29 UGCG CTRC FAM135A HTT MRPL4 PACSIN3 HERC1 MAPK3 CDS2 SPSB2 OTUB2 TGDS CRYBA2 MAP1A TBC1D3H

Column: FEB2-590-3-s001.xlsx-Sheet2-IL5RA
Caption: Table S1. Summary of syntenin ligands identified through ProP‐PD  Click here for additional data file
Genes (258): TUFM SLC11A2 CLDND2 TMEM200C CA5B PIANP PCLO LRRTM4 VCP UGCG ELMOD2 ADGRG3 SMARCA2 SHISAL2B TOP1MT CERS1 TSNARE1 PPP1R3G SLC35E4 PHF20L1 UQCC3 TBPL1 PDE6D SIAH2 ST18 CFAP77 YIF1B PKNOX2 RANGAP1 SPATA31E1 KRTAP6-2 TOR1AIP2 NEO1 MAP1A HNRNPK CRYBA2 HDAC7 GPR63 TIGD3 SLC29A3 EGLN1 C3AR1 AKIRIN1 TSPAN16 RNF112 TACC1 AMOTL1 GOT1L1 TRAF2 YIPF3 SH2D4A MAP7D1 GNB1L ZNF680 CDIN1 GALK1 AZIN2 KRTAP19-8 ZAN MTG1 TGDS SPTAN1 MC3R FAM135A NACA2 ADIPOR1 ARHGAP21 BKGD GLO1 OGFOD3 GPX3 GPR146 CES3 WASL GAL3ST1 PPP6R2 RPP25 NAGA PEG10 EIF4E EPG5 AADACL4 TUBA3C TSPAN5 ZNF71 NDUFA1 OR2I1 NRN1L CDS2 ADARB2 C10orf90 HCRTR1 COA4 NUP205 CIMAP1D C1QTNF8 ACE2 SPTA1 CDYL2 NUP107 ADGRF1 HMG20A NME3 ZNF395 NEB TMEM74 TECPR2 ZBTB11 PDE4A SPSB2 STOML1 CNMD HTT NMRK2 TCL1A RAB33B EMD PLAUR SRPX2 L1CAM HERC1 GSTM4 HNRNPCL1 CCDC88C VMAC AK3 PLAA N4BP2L2 LYPD3 ASIC2 TTLL12 DCHS2 TBC1D3H SKIC2 KATNBL1 SP8 AREL1 ZNF662 CASR RGS7BP OR2T1 AFF4 CSE1L NUP98 ATP5PB NAT2 IRF8 TTC6 DNAJA4 ABCB6 FRMD4B RNF130 ANO7 KCNV1 CSMD3 PACSIN3 TMEM81 NAT9 SPTLC1 KRTAP5-9 CST11 OTOP3 SAXO1 BTBD16 H3C1 HMGCL SAG COX14 AHSA1 KCNC3 ZNF783 NID1 PEX7 SERPINB9 LZTR1 ATP6V0C OXTR FPR1 SPATC1L MOBP TPBG FAM216A HJV C3orf80 COX6B2 CTDP1 CDC42BPB CTRC FAM133A ADORA1 DEFA1 PTGDR2 SULT1B1 PHKB RAB7A CLRN1 PPP1R13L GOLPH3 OTUB2 TUBB3 ITM2B PON2 TMEM147 RHOG ZNF483 CNNM4 MARCHF4 PC NUP93 CDS1 TTYH2 GPX2 TIRAP GRIA4 RBM46 PNMA2 MAPK3 TUBGCP2 XRCC3 PSMG3 NKX2-8 SLC44A3 OR5D14 SPMIP2 ADAM18 FNDC8 ASTE1 LRP12 CHST6 CAPN8 KRT40 FXN PBRM1 DBNDD1 FMR1NB NECTIN3 MRPL4 APOM TRIM44 NKG7 INO80E HPCAL4 PTPRU NECTIN1 SEC23IP B9D2 OR51G2 SLX1A LEPROT OBP2A NRXN3 DHRS2 MYLIP LIMS2 GJD4 ZNF43 MAML1 PPP3CC
